Paper: PMC8300563 (part 1 of 2)
Gene lists read by software from the paper's tables and supplementary files (Rummagene). Names were converted to human gene symbols, whatever the organism studied; row order is not kept.

Column: Table_2.xlsx-plaque_hyper_promoter-A2ML1
Caption: Hyper methylated promoters and enhancers  Click here for additional data file
Genes (1988): ABCA12, ABCA5, ABCB8, ABCE1, ABHD11, ABHD2, ABHD8, ABR, ABTB3, ACACA, ACADL, ACAP3, ACBD4, ACE, ACER1, ACER3, ACKR2, ACKR5, ACOT1, ACOT7, ACOX3, ACP1, ACP3, ACRBP, ACSL1, ACSS1, ACTB, ACTBL2, ACTMAP, ACTN2, ACTR1B, ACTR3C, ACTRT3, ACVR1B, ACVR2A, ADA, ADAM30, ADAMTS10, ADAMTSL1, ADAMTSL2, ADAP1, ADAP2, ADARB1, ADCK5, ADGRA1, ADGRD1, ADGRF4, ADGRG1, ADGRG5, ADGRG6, ADGRL2, ADH7, ADORA2A, ADRA1B, AFAP1L2, AGMO, AGPAT1, AGR2, AGR3, AHCY, AHCYL1, AHCYL2, AJUBA, AK3, AKR1B10, AKR1C2, ALDH2, ALDH3A1, ALDH3B2, ALDH5A1, ALDOA, ALOX12, ALOX12B, ALOX15B, ALPK2, ALPK3, AMACR, AMDHD2, AMOTL2, AMPD3, AMZ1, ANAPC15, ANGPTL2, ANK3, ANKMY2, ANKRD2, ANKRD22, ANKRD39, ANKRD40CL, ANKRD63, ANKRD65, ANKS1B, ANKUB1, ANLN, ANXA4, ANXA9, AP2M1, AP3M1, AP5B1, APLP2, APOB, APOBEC2, APOBEC3A, APOBEC4, APOL6, AQP9, AQR, ARHGAP27, ARHGAP30, ARHGAP32, ARHGAP42, ARHGAP5, ARHGEF12, ARHGEF18, ARHGEF28, ARHGEF37, ARHGEF38, ARHGEF4, ARID5A, ARIH1, ARL14, ARMC12, ARRDC2, AS3MT, ASAH1, ASB15, ASB6, ASCC1, ASCC3, ASCL4, ASPA, ASPRV1, ASTE1, ATAD5, ATF6B, ATG14, ATG9B, ATOSA, ATP10D, ATP13A2, ATP13A4, ATP13A5, ATP1A1, ATP1B1, ATP2A2, ATP2C1, ATP2C2, ATP5ME, ATP5MF, ATP5PD, ATR, AVIL, AXL, B3GALT2, B3GNT3, B3GNT5, BACH1, BACH2, BAIAP2L2, BANF2, BATF, BBOX1, BCAR1, BCHE, BCL2L13, BCL2L15, BCL6, BCL7A, BCO1, BDH1, BDKRB1, BEST2, BEST3, BHLHE41, BIRC3, BIRC5, BLCAP, BLOC1S5, BLVRA, BMF, BMP4, BNC1, BNIPL, BPGM, BPHL, BRCA1, BRF1, BSPH1, BTBD2, BTBD3, BTD, BTF3, BTG2, BTN3A3, BTNL8, C10orf105, C10orf95, C11orf16, C11orf52, C12orf76, C15orf62, C18orf21, C19orf33, C19orf47, C1QTNF1, C1QTNF2, C1QTNF3, C1orf105, C1orf116, C1orf210, C1orf52, C20orf204, C21orf140, C2CD2, C2CD4A, C2orf15, C2orf92, C3orf18, C3orf38, C4orf33, C5orf46, C6orf15, C8A, C9orf152, C9orf50, CA12, CA6, CA9, CABLES1, CACNA1C, CACNB4, CALML3, CALML5, CALML6, CALN1, CAMK2A, CAMKK1, CAMKV, CAMP, CAMSAP3, CAPG, CAPN1, CAPN14, CAPN2, CAPN8, CAPNS1, CAPNS2, CAPRIN1, CAPS, CARD10, CARD14, CARD18, CARD19, CARMIL3, CASP14, CASP2, CASTOR1, CAV1, CBFA2T2, CBLC, CBR4, CC2D1B, CCDC102A, CCDC112, CCDC148, CCDC149, CCDC17, CCDC27, CCDC34, CCDC78, CCDC88B, CCKAR, CCL27, CCM2, CCN5, CCNA1, CCNE1, CCNG2, CCNY, CCSER1, CD109, CD22, CD274, CD320, CD47, CD55, CD81, CD82, CDC25B, CDC42BPA, CDC42EP4, CDC42EP5, CDCA2, CDCP2, CDH13, CDIN1, CDIP1, CDK3, CDK4, CDKN1A, CDS1, CEACAM19, CEBPA, CELF2, CELSR1, CENPO, CENPW, CEP290, CEP85L, CERK, CES1, CES4A, CES5A, CFAP251, CGB5, CGB8, CHAD, CHADL, CHD3, CHD8, CHIT1, CHL1, CHPT1, CHRM1, CHRM5, CHRNA3, CHRNB1, CHST12, CHST14, CIB2, CIB4, CIDEB, CIMAP1C, CIMIP1, CIMIP2A, CITED4, CIZ1, CKAP5, CLC, CLDN1, CLDN16, CLDN22, CLDN4, CLDN8, CLP1, CLRN2, CLSTN1, CLTB, CLTCL1, CMBL, CMC2, CMIP, CMSS1, CNBP, CNGA1, CNKSR1, CNOT11, CNST, CNTF, COG5, COL17A1, COL18A1, COL19A1, COL7A1, COMMD7, COQ4, CORIN, CORO1C, CORT, CPEB1, CPEB2, CPEB3, CPNE7, CPSF4L, CPXM1, CRB2, CRB3, CREB3L1, CREBRF, CRIP2, CRISP2, CRISPLD2, CRLS1, CROT, CRYBG2, CRYZL1, CSDE1, CSE1L, CSNK1D, CSNK1G3, CSRP1, CST4, CST6, CSTA, CSTF2T, CTBP1, CTNNA1, CTRB2, CTXN3, CX3CR1, CXADR, CXCL1, CXCL14, CXCR1, CYB5R2, CYB5R3, CYP11A1, CYP1A2, CYP1B1, CYP20A1, CYP2C18, CYP2E1, CYP7B1, CYREN, CYTH3, DAPP1, DAW1, DAZAP1, DAZL, DBF4B, DCAF17, DCDC2B, DCK, DCLRE1C, DCST2, DDC, DDOST, DDR1, DDX39B, DDX52, DDX54, DDX59, DEDD2, DEF8, DEFB132, DEGS1, DEGS2, DENND2A, DENND2B, DENND2D, DEPTOR, DES, DGKD, DGKG, DGKZ, DGUOK, DHRS4L2, DHRS9, DIAPH3, DIO1, DIPK1C, DKK4, DLL4, DMAP1, DMKN, DMTN, DNAAF19, DNAH11, DNAH5, DNAH8, DNAJA1, DNAJA4, DNAJB1, DNAJC5G, DNASE1L2, DNASE1L3, DNM2, DNMT3B, DNMT3L, DOCK6, DOCK7, DQX1, DSC1, DSC2, DSCAML1, DSE, DSG1, DSG3, DST, DSTN, DTHD1, DUOX1, DUOXA1, DUSP6, DUSP7, DYDC1, DYM, DYNC1LI2, DYNLT2B, DYRK2, E2F2, E2F8, EBLN1, EBPL, EDN1, EDNRB, EEF1A2, EEF1E1, EEF2K, EEIG1, EFCAB5, EGR2, EHD1, EHD2, EHF, EIF2AK2, EIF2S2, EIF4G1, EIF4H, EIF5A2, ELF1, ELF3, ELMO3, ELMOD3, ELOVL5, ELSPBP1, EME1, EML2, ENAH, ENOSF1, ENTPD7, ENTREP1, EPB41, EPB41L1, EPB41L2, EPGN, EPHA1, EPHA2, EPHB6, EPHX1, EPOR, ERG, ERI1, ERLN, ESRP2, ETFA, ETFBKMT, ETV4, EVA1B, EVPL, EXOC3L4, EXOC5, EXOC6, EXOC8, EXPH5, EXTL3, EZR, F10, F11, F2R, F2RL3, FAAP20, FABP7, FADS1, FADS3, FADS6, FAM110A, FAM117B, FAM120B, FAM131B, FAM163B, FAM178B, FAM181A, FAM184A, FAM186A, FAM193A, FAM194C, FAM50B, FAM53A, FAM53B, FASN, FAT2, FBLIM1, FBXL16, FBXL20, FBXO2, FBXO21, FBXO24, FBXO27, FBXO44, FBXO48, FCRLA, FER, FERMT1, FFAR2, FGD3, FGF1, FGF14, FGF23, FGF6, FGF8, FGFBP1, FGFR1, FGFR2, FGFR4, FGGY, FHDC1, FHIP2A, FHL2, FIGNL1, FILIP1L, FKBP2, FKBP4, FKBP5, FKBP9, FLG2, FLII, FMNL2, FMO1, FMO2, FNDC3A, FOSL1, FOXI1, FOXO6, FOXP2, FOXRED1, FREY1, FRMD4A, FRMD6, FSD1L, FSHR, FTCDNL1, FURIN, FUT2, FUT6, FXYD3, FZR1, G3BP1, G3BP2, GABRB3, GADL1, GALE, GALNT12, GALR1, GALR2, GALT, GAPDHS, GAS2, GAS7, GATAD2A, GCNT2, GDF2, GDF9, GEM, GEMIN4, GEMIN5, GFRA4, GGT1, GGT6, GHR, GIGYF1, GIMAP4, GINS3, GJA1, GJB3, GJB4, GJB5, GJC2, GJD4, GLB1L, GLCE, GLI2, GLI4, GLT6D1, GLYATL1, GMEB1, GMFB, GNAI1, GNAI2, GNAT1, GNAT2, GNMT, GNPTG, GORAB, GPAA1, GPANK1, GPC1, GPC6, GPCPD1, GPD1, GPLD1, GPR137, GPR15LG, GPR55, GPR87, GPRC5A, GPSM3, GPT, GPX2, GPX3, GPX5, GRAMD1B, GRAMD1C, GRAMD2B, GRAMD4, GRB7, GREB1, GRHL2, GRHPR, GRINA, GRIP2, GRK2, GRK3, GRM4, GRN, GSDMC, GSDMD, GSPT1, GSTCD, GSTK1, GSTM1, GTF2B, GTF2I, GUCA1B, GUCA1C, GUCA2A, GUCA2B, GUK1, GZMH, H1-4, H6PD, HABP2, HACE1, HACL2, HADH, HAPLN3, HBB, HCAR2, HCAR3, HDAC11, HDAC2, HECA, HEG1, HEPHL1, HES4, HES5, HHAT, HIBADH, HIGD1A, HINT1, HIPK3, HIVEP1, HK1, HLA-DOB, HLA-E, HLCS, HLX, HMG20B, HMGCL, HMGCS2, HMOX2, HNF4A, HNRNPAB, HNRNPH1, HOPX, HOXA1, HOXA6, HOXA7, HOXA9, HOXD4, HPCA, HPS4, HRCT1, HRH1, HRH2, HRNR, HROB, HSD17B1, HSD17B6, HSPA1B, HSPA2, HSPB1, HSPB9, HSPE1, HTR1B, HTR6, HTRA2, HVCN1, HYAL4, IAH1, ICE2, ID4, IDH2, IDH3A, IER3, IFIT1B, IFNGR1, IFNGR2, IFNK, IFNL1, IFRD1, IGF2BP2, IGFBP5, IGFL4, IGSF11, IGSF9, IHO1, IL11RA, IL15, IL1RN, IL20, IL20RA, IL20RB, IL22RA2, IL2RA, IL31RA, IL34, IL36G, IL36R, IL40, IL5RA, IMMP2L, IMPA2, INAVA, INKA2, INSL3, INSL4, INSYN1, INSYN2A, INTS11, INTS12, INTS6, IQANK1, IQCC, IQCE, IQCK, IRGQ, ITFG2, ITGA2, ITGB4, ITGB5, ITGB6, ITGB7, ITIH3, ITPRID1, ITPRIP, ITPRIPL2, IVNS1ABP, IWS1, IYD, IZUMO4, JMJD7, JPH1, JPT1, JUP, KANK1, KAT2A, KATNB1, KAZN, KBTBD11, KCNA6, KCNA7, KCNAB2, KCNC4, KCNIP3, KCNJ15, KCNJ5, KCNK2, KCNK6, KCNQ1, KCNS1, KCTD17, KDELR2, KDF1, KDM6B, KHDC1, KIAA0232, KIAA0319, KIAA0753, KIAA1217, KIAA1549, KIDINS220, KIF12, KIF13A, KIF18A, KIF25, KIFAP3, KIFC2, KIFC3, KLF5, KLF7, KLHDC2, KLHDC7B, KLHL36, KLK11, KLK13, KLK5, KLK9, KNCN, KPLCE, KPRP, KRABD3, KRT1, KRT14, KRT15, KRT17, KRT2, KRT24, KRT31, KRT4, KRT40, KRT5, KRT6A, KRT6C, KRT78, KRT8, KRT80, KRTAP11-1, KRTAP12-2, KRTCAP3, KRTDAP, KTN1, LACTB2, LAMA3, LAMB3, LAMB4, LAMC2, LARP1, LARP1B, LARP4, LAX1, LCA5, LCE3A, LCE6A, LCN10, LCN2, LCN8, LDAH, LEMD2, LGALS7B, LGALS8, LGMN, LHX6, LIMA1, LIME1, LIMS1, LIN7B, LIN9, LINGO1, LIPT2, LMO1, LMO7, LNP1, LNX2, LONP2, LPAR5, LPL, LPP, LRCH1, LRRC20, LRRC55, LRRC56, LRRC73, LRRC75B, LRRC8A, LRRC8C, LRTOMT, LSP1, LTA4H, LTB4R, LTB4R2, LTBR, LY6D, LY6E, LY6G5B, LY6G5C, LY6G6C, LY6G6D, LYNX1, LYPD3, LYPD6B, LYPLAL1, LYRM7, LYSMD2, LYSMD4, LYZL1, LYZL2, LZTR1, MAB21L3, MAB21L4, MACF1, MALSU1, MALT1, MAN2A2, MANEA, MANSC1, MAP1LC3B2, MAP3K14, MAP4K5, MAP6D1, MAPDA, MAPK3, MARF1, MARK3, MARK4, MARVELD1, MATCAP2, MATN2, MB21D2, MBD1, MBLAC1, MBLAC2, MBNL2, MC2R, MCRIP1, MCTP1, MDFI, ME1, MED21, MED31, MEF2A, MEIG1, MESP1, MEST, MET, METAP1D, METRN, METRNL, METTL21A, METTL22, MFGE8, MFSD1, MGP, MIA3, MICAL2, MICAL3, MICOS13, MIDEAS, MIEF2, MIIP, MIOS, MIS18BP1, MISP, MITF, MKI67, MMP1, MMP21, MMP23B, MMP24OS, MNMIP1, MNS1, MOB3B, MOB4, MOBP, MPIG6B, MPND, MPZL2, MRGPRX1, MRGPRX4, MRNIP, MROH6, MROH7, MROH9, MRPL14, MRPL28, MRPL34, MRPL48, MRPS33, MRTFB, MSGN1, MSLN, MSMB, MSMO1, MST1R, MT1B, MT4, MTA3, MTCL2, MTERF4, MTFR1, MTHFD2, MTIF3, MTMR2, MTSS2, MTX2, MUC15, MUC20, MUSTN1, MUTYH, MX2, MXRA8, MYADM, MYBBP1A, MYD88, MYDGF, MYH7B, MYL10, MYL2, MYLK, MYMK, MYNN, MYO18A, MYO7B, MYOM2, N4BP2L1, NAA25, NAALADL2, NAGPA, NAIF1, NARS1, NAT1, NATD1, NAV2, NAXD, NBAS, NBL1, NCF4, NCKAP5, NCOA4, NCS1, NDFIP2, NDST1, NDST4, NDUFA5, NDUFS3, NDUFV3, NEBL, NECTIN4, NEDD4, NEDD4L, NELFB, NEURL3, NF1, NF2, NFAM1, NFASC, NFIL3, NFIX, NFKBIB, NFKBIL1, NFRKB, NFU1, NGEF, NGRN, NHERF4, NHLH2, NHSL3, NINJ1, NINJ2, NIPAL1, NIPAL3, NKPD1, NLRP1, NLRX1, NME2, NOBOX, NOD2, NOL12, NOL3, NOP58, NOTCH1, NOX3, NPAS2, NPC1L1, NPM3, NPTN, NPW, NPY1R, NR1H3, NRM, NRN1L, NRP2, NRSN1, NSMAF, NSUN2, NTMT1, NTMT2, NTSR2, NUDT19, NUDT22, NUMA1, NUP35, NUTF2, NUTM2A, NXF1, NYNRIN, OCIAD1, ODC1, OGFRL1, OIT3, OMA1, OPA1, OPLAH, OR10G9, OR2A5, OR2B11, OR2L13, OR4M2, OR52W1, OR6M1, ORC2, OSBP2, OSBPL10, OSBPL1A, OSBPL5, OSER1, OSGIN2, OSMR, OSTF1, OTOP2, OTUD3, OTX1, OXCT1, OXLD1, P2RX7, P2RY13, P2RY6, P3H2, PA2G4, PABPC4L, PADI1, PADI6, PAK5, PAK6, PANK4, PAQR6, PAQR7, PARD6B, PARD6G, PARP10, PARP15, PATJ, PAWR, PAXBP1, PBXIP1, PCDH1, PCDHA10, PCIF1, PDCD11, PDE6B, PDE6H, PDE7B, PDE9A, PDGFA, PDHA2, PDIA6, PDIK1L, PDLIM1, PDP1, PDPK1, PDPN, PDXDC1, PDXK, PDYN, PECAM1, PECR, PERM1, PEX13, PEX26, PFDN2, PFKM, PGD, PGF, PGPEP1L, PGRMC2, PHC1, PHC2, PHF13, PHF19, PHF5A, PHF7, PHGR1, PHLDA3, PHYHD1, PIAS2, PIGX, PIK3C2G, PIK3R1, PIK3R2, PINLYP, PINX1, PIP, PITPNA, PITRM1, PKD1L2, PKP3, PLA1A, PLA2G3, PLA2G4B, PLA2G4D, PLA2G4F, PLAAT5, PLCB4, PLCD1, PLCH1, PLEKHA1, PLEKHF1, PLEKHF2, PLEKHG4B, PLEKHG5, PLEKHG6, PLEKHG7, PLEKHH2, PLEKHM2, PLS1, PLSCR2, PMAIP1, PMEL, PMEPA1, PMPCA, PNKD, PNMA1, PNPLA1, PNPLA8, POGK, POGLUT2, POLD2, POLM, POLR1D, POLR2L, POMT1, PON3, POSTN, POU3F1, PP2D1, PPARD, PPFIBP2, PPHLN1, PPIB, PPIF, PPL, PPOX, PPP1R16A, PPP1R18, PPP1R1B, PPP1R27, PPP1R3B, PPP2R2C, PPP6C, PRAG1, PRCP, PRDM11, PRDM2, PRELID1, PRIMA1, PRKAR1A, PRKAR1B, PRKCA, PRKD3, PRLR, PRNP, PRODH, PROM2, PRPH, PRR15L, PRR19, PRR22, PRR5L, PRSS27, PRSS8, PRXL2A, PSAP, PSCA, PSMD11, PSORS1C1, PTAFR, PTCD1, PTGFRN, PTGR2, PTK6, PTS, PUM2, PXMP4, PYCARD, PYCR3, PYGL, QDPR, QRFP, QSOX2, R3HCC1L, RAB10, RAB11FIP3, RAB25, RAB27B, RAB30, RAB38, RAB3GAP1, RABEPK, RABGAP1L, RABGGTA, RABL6, RAC3, RAD18, RAET1E, RAET1L, RAI14, RAMP1, RAP1GAP, RAP2B, RAPGEF4, RAPGEF5, RAPGEFL1, RARB, RASL11A, RASSF2, RASSF5, RAX2, RB1CC1, RBBP8NL, RBL2, RBM15, RBM15B, RBM23, RBM47, RBM7, RBP3, RBP7, RCAN2, RCAN3, RCC2, REPIN1, RETREG1, RFESD, RFFL, RFX8, RGMA, RGPD4, RGS12, RGS3, RHAG, RHD, RHOBTB2, RHOBTB3, RHOC, RHOD, RHOT2, RIMKLB, RIN1, RIOX2, RIPK3, RIPOR1, RIPOR2, RLIG1, RMI2, RNASE11, RNASE12, RNASE7, RNF112, RNF13, RNF141, RNF144B, RNF145, RNF186, RNF216, RNF223, RNF43, RNPS1, RPE65, RPEL1, RPL24, RPL27A, RPL36AL, RPL41, RPS6KA1, RPS9, RPUSD4, RRP15, RSBN1L, RSPH3, RSPRY1, RTEL1, RTKN, RTN1, RTP1, RTP5, RUBCNL, RUFY3, RUNX1T1, S100A12, S100A2, S100A7A, SAC3D1, SACK1A, SACK1C, SACK1G, SACS, SALL4, SAMD11, SAMD3, SAXO6, SBK1, SBSN, SBSPON, SCAPER, SCARB2, SCEL, SCGB2A2, SCGB2B2, SCLT1, SCNN1A, SCOC, SCRG1, SDCBP2, SDHAF2, SDR16C5, SDR9C7, SEC14L4, SEC23B, SECISBP2L, SELENOW, SEMA3C, SEMA3F, SEMA4A, SENP2, SENP5, SENP6, SERF2, SERINC2, SERPINA1, SERPINA12, SERPINB13, SERPINB2, SERPINB5, SERPINB8, SET, SETDB1, SFN, SFPQ, SFXN1, SGCA, SGMS1, SGPP1, SH2D3C, SH2D4B, SH2D5, SH3BGRL3, SH3PXD2A, SH3TC2, SH3YL1, SHBG, SHC2, SHISAL1, SHMT2, SHROOM3, SIAH3, SIGIRR, SIRT2, SKA2, SLA, SLAIN1, SLAIN2, SLAMF9, SLC11A2, SLC12A6, SLC13A3, SLC15A4, SLC16A3, SLC16A5, SLC19A1, SLC20A2, SLC22A2, SLC22A23, SLC23A2, SLC24A5, SLC25A1, SLC25A13, SLC25A16, SLC25A23, SLC25A3, SLC25A34, SLC26A1, SLC26A5, SLC26A7, SLC26A9, SLC27A4, SLC28A3, SLC2A1, SLC2A12, SLC2A13, SLC2A4RG, SLC2A5, SLC2A9, SLC33A2, SLC35A3, SLC35B3, SLC35G6, SLC35H1, SLC38A10, SLC38A4, SLC38A8, SLC38A9, SLC39A10, SLC39A2, SLC41A1, SLC41A3, SLC44A4, SLC47A2, SLC4A8, SLC50A1, SLC51A, SLC51B, SLC5A10, SLC60A1, SLC67A1, SLC6A2, SLC6A6, SLC6A9, SLC75A1, SLC7A2, SLC8A2, SLC9A9, SLMAP, SLU7, SLURP1, SLX9, SMAD3, SMAD9, SMAP1, SMARCA2, SMARCAD1, SMARCC1, SMARCD1, SMC5, SMG1, SMG5, SMIM15, SMIM19, SMIM23, SMIM31, SMO, SMPDL3A, SNAI1, SNRNP48, SNRPA, SNRPE, SNX24, SNX31, SOD1, SORBS2, SORCS1, SOS2, SOST, SOSTDC1, SOWAHB, SOX15, SOX5, SPAAR, SPAG9, SPATA18, SPATA20, SPATS2, SPC24, SPEF1, SPIC, SPINK5, SPMAP1, SPMIP5, SPON2, SPRED2, SPTY2D1, SRC, SRP68, SRPK2, SRRD, SRSF3, SSH3, ST3GAL2, ST3GAL3, ST3GAL4, ST6GAL1, ST6GALNAC2, STAG1, STAP2, STEAP4, STIMATE, STK16, STK3, STMN3, STOML1, STPG1, STPG2, STRA6, STRIP1, STUB1, STX19, STX7, SULT2B1, SULT6B1, SUN1, SVEP1, SYN3, SYNGR1, SYNJ2, SYT8, TACC1, TAF4B, TAF6, TAL2, TAPBP, TARS1, TAS1R3, TASOR, TBC1D1, TBC1D13, TC2N, TCEA1, TDRD5, TEAD4, TECR, TECTA, TECTB, TEF, TEKT4, TEN1, TENM3, TEX2, TEX264, TEX29, TEX55, TFAP2E, TFDP2, TGFBR2, TGIF1, TGM5, THAP3, THBS2, THNSL2, THRA, THRSP, THSD4, THTPA, THYN1, TIMMDC1, TINAGL1, TIPARP, TJAP1, TLCD3A, TLDC2, TLK1, TLN2, TM4SF19, TMBIM1, TMC5, TMCC2, TMEM108, TMEM114, TMEM123, TMEM135, TMEM139, TMEM154, TMEM161B, TMEM167B, TMEM168, TMEM184B, TMEM200A, TMEM216, TMEM217, TMEM221, TMEM237, TMEM238L, TMEM242, TMEM278, TMEM40, TMEM64, TMEM79, TMEM80, TMEM82, TMEM91, TMEM95, TMIGD1, TMPRSS11F, TMPRSS12, TMPRSS13, TMPRSS3, TMPRSS4, TMPRSS6, TNFAIP2, TNFRSF11A, TNFRSF6B, TNK2, TNNC1, TNNI2, TNNT2, TNPO3, TNS4, TOB1, TOB2, TOGARAM2, TOLLIP, TOMM6, TOP6BL, TOPORS, TOR3A, TOR4A, TOX2, TP53AIP1, TP53BP2, TP63, TP73, TPBG, TPD52, TPI1, TPM3, TPM4, TPRG1, TPST2, TRAF3IP2, TRAF4, TRAF7, TRAIP, TRAK1, TREH, TREML1, TRIL, TRIM10, TRIM14, TRIM15, TRIM29, TRIM34, TRIM68, TRIT1, TRMT11, TRMT112, TRMT9B, TRMU, TRPM1, TRPM7, TRPS1, TRPV3, TRPV6, TRUB2, TSACC, TSPAN10, TSPAN14, TSPAN5, TSPO2, TSSK1B, TSSK2, TSSK3, TTC14, TTC17, TTC19, TTC23, TTC36, TTC39A, TTC39B, TTC39C, TTC4, TTR, TTYH2, TUBA4B, TUBB4B, TUBB6, TUBGCP6, TUSC1, TUT7, TXLNA, TXN, TXNDC17, TXNDC5, TXNIP, TXNRD1, TYR, TYROBP, TYSND1, UBB, UBE2D3, UBE2E1, UBE2E2, UBE2G1, UBE3A, UBL4B, UBLCP1, UCKL1, UEVLD, UFSP1, UGGT1, UGP2, UGT1A6, UGT2A1, ULK1, UNC5CL, UPB1, UPK1A, UPK3B, UQCRQ, URI1, USF2, USP31, USP48, USP7, UTP25, VAMP2, VANGL1, VANGL2, VAV3, VGLL4, VPS13C, VPS26C, VPS28, VPS37A, VPS37C, VSIG8, VWA7, VWA8, WASHC4, WASL, WBP4, WDFY1, WDPCP, WDR36, WDR46, WDR5, WDR81, WDSUB1, WFDC5, WFDC6, WNT4, WNT5B, WSB1, WWC2, XCL2, XDH, XRCC1, XRCC5, YAP1, YIF1B, YIPF1, YOD1, YWHAQ, ZAP70, ZBED11, ZBTB1, ZBTB21, ZBTB22, ZBTB43, ZC3H10, ZC3H11D, ZC3H12D, ZC3H4, ZC3H7B, ZCWPW1, ZDHHC18, ZDHHC19, ZFAT, ZFP36, ZFR, ZFTRAF1, ZFYVE19, ZFYVE21, ZG16B, ZIM3, ZKSCAN1, ZMYM1, ZNF148, ZNF181, ZNF197, ZNF205, ZNF219, ZNF236, ZNF280D, ZNF282, ZNF329, ZNF33B, ZNF358, ZNF385A, ZNF395, ZNF398, ZNF408, ZNF428, ZNF45, ZNF503, ZNF507, ZNF513, ZNF526, ZNF574, ZNF579, ZNF582, ZNF584, ZNF587, ZNF606, ZNF618, ZNF660, ZNF662, ZNF692, ZNF7, ZNF704, ZNF750, ZNF770, ZNF771, ZNF789, ZNF860, ZNF865, ZNF879, ZNHIT6, ZNRF3, ZP2, ZSCAN20

Column: Table_3.xlsx-all_nodule-Unnamed_4
Caption: Hypo methylated promoters and enhancers  Click here for additional data file
Genes (937): A2M, ABCC9, ABHD6, ACAP1, ACOT12, ACSL5, ADA2, ADAM12, ADAMTS5, ADAMTS9, ADAR, ADGRE3, ADGRG7, ADH1A, ADORA2A, ADORA3, ADRA1A, AFF3, AGO4, AHCYL2, AHR, AIM2, AKAP12, AKR1C2, ALOX15, ALOX5AP, ALX3, AMBP, AMER2, ANKRD18A, ANKRD22, ANO1, ANO2, ANO3, AOC1, AP1S1, AP5S1, APBB1IP, APELA, APLNR, APOBEC2, APOBEC3D, APOL3, AQP1, ARHGAP15, ARHGAP24, ARHGAP25, ARHGAP30, ARHGAP39, ARHGAP45, ARHGAP9, ARHGEF3, ARHGEF38, ARHGEF4, ARHGEF7, ARID5B, ARL4A, ARSB, ARSG, ASAP1, ASB2, ASNSD1, ATF7IP, ATOSA, ATP10B, ATP1A1, ATP6V1C2, B2M, B3GALT1, B3GNT7, BAALC, BANP, BARX2, BATF, BATF2, BCAR3, BCL2A1, BCL2L10, BLVRA, BMP7, BMPR1B, BOD1L1, BRDT, BRF1, BST2, BTLA, BTN3A2, BTNL2, BTNL8, C16orf54, C18orf54, C19orf84, C1orf162, C2CD4B, C3AR1, C7, CA2, CACUL1, CALCR, CALD1, CAMKMT, CAPN14, CARD16, CARD8, CARM1, CASKIN2, CASP8, CASQ2, CASS4, CCDC141, CCDC80, CCDC88B, CCL23, CCL24, CCL25, CCL3, CCL5, CCR1, CCR4, CCR5, CCR7, CD101, CD160, CD177, CD1C, CD226, CD247, CD27, CD28, CD300A, CD300E, CD300LB, CD300LD, CD300LF, CD34, CD36, CD37, CD3E, CD48, CD5, CD53, CD6, CD69, CD70, CD72, CD74, CD79B, CD80, CD86, CD93, CDC27, CDH17, CDH3, CDH4, CDIPT, CEBPE, CELF2, CELF6, CENPM, CEP128, CEP85L, CEP97, CES5A, CFH, CFHR5, CFLAR, CHAMP1, CHN2, CHRM1, CHRNA1, CHRNA3, CIMIP4, CLASP2, CLCA1, CLDN16, CLDN7, CLDN9, CLEC12A, CLEC2D, CLEC4C, CLEC4E, CLEC6A, CLIC3, CLNK, CMKLR2, CMSS1, CMTM3, CMTM7, CNOT2, CNR2, CNTN6, COL12A1, COL16A1, COL1A1, COL26A1, COL2A1, COL4A2, COL6A5, COMMD7, CORO2B, COXFA4, CPVL, CREB1, CRISPLD1, CSF2, CSF2RB, CST3, CTIF, CYB561D1, CYBA, CYBC1, CYRIA, CYS1, CYTH4, CYTIP, DAOA, DAPK2, DCAF16, DEFA6, DEFB135, DENND1B, DENND1C, DHRS7, DHRS7B, DIPK2A, DLC1, DLEC1, DLG2, DLX1, DLX4, DLX5, DLX6, DNAH1, DNAJC11, DNMT3B, DOCK1, DOCK10, DOCK8, DOK2, DPEP3, DRC11, DSG4, DYNAP, E2F1, E2F6, EFHD2, EIF4E, ELAVL2, ELF1, EN1, ENPP5, EPB41L4B, EPOR, EPYC, ERG, ERV3-1, ESR1, EVI2A, EVI2B, EVL, EVX1, EXOC3L2, EXOC6, EXT1, F12, F2RL3, FAM107B, FAM124B, FAM170B, FAM174A, FAM219A, FAM50B, FAM78A, FAP, FASLG, FBXL20, FBXL3, FBXO17, FBXO44, FCAMR, FCGRT, FCHO1, FCMR, FCRL1, FCRL3, FCRL6, FERMT3, FGD3, FGF19, FGGY, FILIP1, FLG, FLG2, FNDC3B, FNDC9, FOXB2, FOXJ1, FOXN2, FSTL1, FUS, FYB1, FYN, GABBR1, GAL, GALNT10, GALNT2, GALNT6, GAST, GATA3, GBP4, GCSAML, GDAP1, GDF6, GDI2, GET1, GFRA4, GGA1, GHR, GIMAP1-GIMAP5, GIMAP4, GIMAP5, GIMAP6, GIMAP7, GIMAP8, GLIPR1, GLRX, GMFG, GNA15, GNAS, GNGT2, GOLIM4, GP5, GPD2, GPHA2, GPHRB, GPR132, GPR155, GPR156, GPR171, GPR18, GPR183, GPR35, GPR84, GPX5, GRAMD1A, GRAP2, GREM2, GRIA4, GRIK2, GSDMC, GUCY1B1, GUCY2D, GZMA, GZMB, H6PD, HAUS5, HAVCR2, HCAR1, HCLS1, HDAC9, HELZ2, HEMGN, HIC1, HK3, HLA-DMA, HLA-DMB, HLA-DPA1, HLA-DPB1, HLA-DRA, HMCES, HMHB1, HNMT, HOXB2, HOXC13, HOXC4, HOXC6, HOXC8, HPCAL1, HS3ST3A1, HSBP1L1, HSD11B1, HSD17B2, HSD3B1, HTRA1, ICAM3, ICOS, IDO1, IFFO1, IFI16, IFNG, IFRD1, IFT74, IGFL1, IGSF11, IKZF1, IKZF3, IL10, IL12RB1, IL16, IL17RA, IL18RAP, IL19, IL1R1, IL1RN, IL23R, IL27, IL2RB, IL32, IL6, IL7R, INPP5B, INPP5D, IPO5, IRAG2, IRX3, ISG20, ITGA4, ITGAL, ITGAM, ITGB1, ITGB7, ITIH3, ITK, IZUMO4, JAK3, JAM2, JAML, KANK2, KANSL1, KARS1, KCNA2, KCNE4, KCNK17, KHNYN, KIF21B, KIF2B, KL, KLF7, KLHL3, KLHL41, KLHL6, KLRD1, KLRG1, KLRK1, KRI1, KRT1, KRT19, KRT3, KRT36, KRT38, KRT40, KRT76, KRT78, KRT79, KRT81, KRT85, KRTAP12-1, KRTAP15-1, KRTAP19-6, KRTAP19-8, KRTAP21-1, KRTAP24-1, KRTAP9-6, LAIR1, LAMA2, LAMB1, LAPTM5, LAT, LAX1, LCE2A, LCE2D, LCE4A, LCE6A, LCK, LCP1, LCP2, LDHC, LEFTY2, LGALS12, LGALS14, LILRA1, LMAN2L, LMO2, LMX1A, LMX1B, LOX, LRP8, LRRC27, LRRC32, LRRC7, LRRK2, LSP1, LY86, LY96, LYL1, LYVE1, LZTFL1, MACC1, MAFB, MAP2, MARCO, MCM3, MCTP1, MCTS2, MDM4, MEF2C, MGAT1, MGAT4A, MIA2, MICAL1, MLLT11, MLPH, MMP2, MMRN1, MNDA, MNS1, MNX1, MPO, MRPL47, MRTFA, MS4A1, MS4A7, MT1B, MTG1, MTRFR, MTUS1, MUC16, MUC4, MUSTN1, MX2, MYBPH, MYF5, MYLK4, MYO15B, MYO1G, MZB1, NANOGNB, NAP1L1, NAT9, NCALD, NCKAP1L, NCR3, NDFIP2, NDUFC2-KCTD14, NDUFS2, NEDD9, NEIL3, NEK6, NEUROG1, NFAM1, NFATC4, NFRKB, NINJ2, NIPBL, NKG7, NKX1-2, NLRC3, NLRC4, NLRP12, NLRP3, NMNAT2, NMT2, NOS1AP, NOX4, NPAT, NPHP4, NPR3, NREP, NRG1, NSMF, NTM, NUAK1, NUB1, NUDT19, OAS1, OAS2, OCSTAMP, OLFML2B, OPCML, OPRM1, OR10AG1, OR10G7, OR10X1, OR13J1, OR2B2, OR2T27, OR2T29, OR2T5, OR2V2, OR52M1, OR6Q1, OR8B12, OSBPL9, OSM, P2RY11, P2RY14, PADI1, PARP15, PARVG, PATE3, PBX2, PCK1, PDCD1, PDCD4, PDE1A, PDE1C, PDE4A, PDE4B, PDE6G, PDGFC, PDYN, PEAK3, PEX11G, PFKFB4, PGS1, PHACTR2, PIK3CD, PIK3CG, PIK3R6, PIPOX, PKIG, PKN1, PLA2G4E, PLAAT4, PLAC8, PLCB2, PLD1, PLEC, PLEK, PLEKHO2, PLK2, PLPP3, PMFBP1, PNOC, POLR2E, POMC, POU6F2, PPCDC, PPP1R16B, PPP1R17, PRAM1, PRCD, PRDM1, PRDM11, PRDX1, PRF1, PRIMA1, PRLR, PROB1, PROX1, PRPF31, PRPH, PRR16, PRR5, PRR5L, PRRX1, PRSS3, PSMB8, PTGDR, PTGER1, PTGER4, PTK2, PTPN22, PTPN7, PTPRB, PTPRC, PTPRCAP, PXN, PYHIN1, RAP1A, RARB, RASA2, RASGRF2, RASSF1, RASSF2, RCSD1, RD3, RERE, RFFL, RFX8, RGS1, RGS3, RHBDF2, RHO, RHOH, RIMBP2, RIPK1, RIPOR2, RIPOR3, RLIG1, RNASE1, RNF103, RNF150, RNF213, RNF39, ROBO4, RP1, RPS27A, RPS6KA2, RRM2, RRP12, RTP4, RUNX1, RUNX2, RUNX3, RYR3, S1PR4, SAA4, SACS, SAMD3, SART1, SAXO5, SBF2, SCG3, SCIMP, SCIN, SCML4, SCN1A, SCN5A, SCN7A, SCOC, SCPEP1, SEC14L1, SELL, SELPLG, SEMA4D, SEMA6D, SEMG1, SERPINA2, SERPINA4, SERPINA5, SERPINA9, SERPINB6, SERPINB7, SETDB2, SFRP1, SFTPA1, SH2B3, SH2D1B, SH2D2A, SH2D3C, SH3BP2, SHANK3, SIGIRR, SIGLEC12, SIGLEC9, SIPA1, SIRPB1, SIRPB2, SIT1, SIX2, SLA, SLA2, SLAMF1, SLAMF6, SLAMF8, SLC12A5, SLC12A8, SLC1A2, SLC20A1, SLC22A2, SLC25A18, SLC25A47, SLC30A8, SLC35G2, SLC39A8, SLC5A4, SLC67A1, SLC7A7, SLC9A5, SLCO1B1, SMAP2, SMG6, SMIM7, SMYD4, SNX20, SOAT2, SOCS6, SOD3, SORBS1, SOWAHC, SP110, SP140L, SP8, SPATA13, SPATC1, SPCS3, SPG11, SPG21, SPINT3, SPN, SPNS3, SPRR1A, SPRR2F, SPRR2G, SPRR3, SPRR4, SPTA1, SST, ST3GAL4, ST3GAL6, ST7L, STAP1, STAR, STARD13, STARD3NL, STAT1, STAT3, STAT4, STBD1, STK32B, STON1-GTF2A1L, SUCLG2, SUCNR1, SUN2, SYNJ2, SYT16, SYTL3, TACC2, TAGAP, TAP1, TBX3, TBX4, TC2N, TCF4, TCF7L2, TCHH, TCN1, TENM4, TESPA1, TFAP2A, TFPI, TG, TGFBR2, TGM6, THAP4, THEMIS, TIE1, TIGIT, TJP1, TLR1, TLR4, TM9SF2, TMEM117, TMEM140, TMEM144, TMEM150B, TMEM156, TMEM200C, TMEM273, TMEM37, TMEM63B, TMEM71, TMEM9B, TNF, TNFAIP8, TNFAIP8L2-SCNM1, TNFRSF10C, TNFRSF10D, TNFRSF18, TNFRSF25, TNFRSF9, TNFSF4, TNFSF8, TNN, TOB1, TOR4A, TOX3, TP63, TPM3, TPPP3, TRAF1, TRAF3IP3, TRAT1, TREM2, TREML2, TRIM40, TRIM67, TRIM69, TRPM2, TSPAN32, TTC16, TTC28, TTLL10, TUBA3E, TUBB6, TXNDC11, UBE2I, UBXN11, UNC13C, UPP1, USP24, USP25, USP50, UTS2R, UXS1, VAC14, VAMP5, VARS1, VGLL4, VNN1, VNN2, VOPP1, VSTM1, VWA2, WDFY4, WDR81, WDR82, WFDC12, WIPF1, WNT1, WNT5A, WNT6, YES1, ZAN, ZAP70, ZBED2, ZBP1, ZBTB32, ZCCHC14, ZFHX3, ZFHX4, ZMYND15, ZNF117, ZNF212, ZNF366, ZNF414, ZNF431, ZNF438, ZNF672, ZNF683, ZNF705B, ZNF714, ZNF718, ZP4, ZSCAN2, ZSWIM6
